Source: Rummagene, which extracts columns of genes from supplementary tables. Genes are given as human symbols even where the study used another organism, and not in the table's order.

Genes (166): NDUFA13, XPNPEP1, AVP, PTGFR, ITGB7, HTR1B, DEFB116, SLCO2B1, CD247, UCK2, HIVEP1, TUBB1, KLF7, ANKRD11, SLC2A9, F2RL1, PIM1, PDZD8, ATXN10, ZC3H3, CHD4, LHX1, TTC7B, MAD1L1, CTDP1, AHRR, DDOST, DRC5, AK8, PRDM13, NELL2, CUX1, FRMD4A, AKT1, PRLHR, NFKBIA, MANBA, FBLN7, CCDC110, UVSSA, MEST, UNC45B, SCNN1D, GSG1L, EVC2, APC2, LRP5, LGR6, FRMD6, TMCC2, CST7, ULBP2, ZCCHC10, GRAMD2A, AGPAT1, ATF6B, UNC13C, DHX37, ANKFY1, FTO, CD80, LOXL1, VMA22, GLI2, TPCN1, AMPH, TRIM61, KALRN, DHCR24, PPM1M, TTC7A, DLK1, ZC3H12D, PRKCH, ALG10, KPRP, REEP1, HSD11B2, MTA1, CARD11, TBC1D8, FIS1, NELFA, FOXA2, SAMD3, OR4K2, ART4, SIK3, NOXO1, CDK6, PTPRN2, ZNF76, PDE4D, CNTNAP2, VPS52, INPP5E, KIZ, MICB, GNAS, USP29, DSTN, PLPP4, MCC, SIGIRR, FAM24A, MATN2, GRK2, PCDHB3, POTEA, CCDC9, XAB2, SPRR2B, SLC17A4, ADGRB3, CREM, STK32C, KRT28, UNC93B1, PTGDS, EXT1, ATP2C2, TRIM33, ACOX2, ST8SIA2, GNRH1, CBX7, MADD, SEC16A, TMEM18, MAP2K3, MYO1G, QTRT1, PBX1, RALGDS, TPCN2, PLCH1, HK3, TMEM210, ZKSCAN7, IGF2BP1, WDR18, PIEZO1, TFEB, GRM8, CYP1A1, GFI1, SLC9C1, KEL, MMP25, RNF157, MYLK2, CCDC102A, MFAP4, GAK, PRDM16, IGF2, OR1A2, TNXB, PAG1, PRKAR1B, SEC24D, ATP5F1A, CCDC88B, RUNX1, GAD1, BCL9
Column: 12864_2022_8451_MOESM3_ESM.xlsx-Probes-Gene; 12864_2022_8451_MOESM2_ESM.xlsx-Sheet1-Gene
Caption: Among the **2**  Additional file 3. List of studies identified in literature search. Details of all studies identified in literature search

Genes (6): DOCK6, CHD5, ARID3A, MATN2, NCOR2, PLCH1
Column: 12864_2022_Article_8451.nxml--Gene
Caption: was highly associated with thousands of sites in both cohorts independently. The meta-analysis yielded 5,73**2**  Top 10 sites most significantly associated with gestational age in the meta-analysis of START and CHILDPLCH1MATN2CHD5ARID3ANCOR2-DOCK6

Genes (5): AHRR, MYO1G, TTC7B, CYP1A1, CNTNAP2
Column: 12864_2022_8451_MOESM7_ESM.xlsx-Mat_smoking_CHILD-gene_name
Caption: in our data. All replication results including null associations are provided in Additional Table **6**  Additional file 7. Replication association results. Significant and null results from replication efforts for all traits

Genes (202): TRIM15, HAUS6, PYGM, FAM241B, JAK2, EYA4, FGF20, COL17A1, CCDC24, NEK6, HRH2, LRBA, VAMP5, SREBF1, BLCAP, FLVCR2, CASP8, MYL4, TRAF5, PA2G4, MTMR11, TGFBR1, GALNT5, PLCH1, SNX20, ZNF512B, RIMS3, RAI1, ZFP64, MLLT3, POU6F2, KCNAB2, OXT, CNTNAP1, GLI3, EDNRB, CXXC5, GP9, PLEKHM3, KCNA4, EVA1C, VENTX, CD82, LAMB2, BDH2, CPA2, NTRK2, TOMM40, AMN, ZNF296, CDC42EP1, CD7, TMEM100, TDG, HLCS, PCDH15, BAK1, RAB27A, JAZF1, SOX10, SETD7, TAB1, PRDM8, UGGT2, ATP8A2, CD40, KRT82, TMEM184A, BCLAF1, CETP, SNAI2, RNF122, COX5A, EHD3, USP2, SLC44A2, NYAP1, LARP1B, SYNC, HLA-DMB, TSPAN33, SPATA33, PCDHB10, LIMCH1, CCDC88B, ADAM11, TNS2, CCND1, RETNLB, EP300, GPR137, LOXL2, SPATC1L, TATDN2, SP8, FBXL14, LY6G5C, UGT3A1, NTN1, TSPAN14, TGFB3, H1-0, BANF2, CRHBP, ARHGAP45, TIAM2, FAM13A, ARHGEF28, SLC38A10, IGF2BP1, SUN1, DGKZ, TCTN2, CALD1, APOLD1, UQCRC1, MSH4, ABR, VRTN, PLPPR2, PTDSS2, VAV2, PTPRE, SP140, RASD1, SPAG6, NRN1, GLP2R, MAPKAP1, CCDC88C, UNC93B1, LTBP3, EFS, TTLL7, UBE2C, PIK3CD, KPNA2, FERMT1, FLYWCH2, TP63, LIG1, PRSS41, DHX30, SLC30A9, HTR3A, GLIPR1L2, DNMT3A, QDPR, ESRRG, MAN1C1, ZNF256, SH3TC1, AK5, CC2D2A, PER2, XYLB, DAB2IP, GRIN2B, PDGFC, ARHGEF19, DDB2, ACTG1, PDLIM4, LRRC47, AVP, HMGB1, HTRA4, SCYL1, FEZ1, EML4, VSNL1, TEF, SP6, PHYHIPL, MEIS1, DLK1, H3C6, NCOR2, HMGA1, RTKN, YPEL3, ZFR, CISH, ADCY7, GGT7, EMP1, MTCL1, MCPH1, CMTM2, RIPPLY3, ADAMTS6, AIFM2, WDR75, CD14, MGMT, TOM1L1, TMEM132E, NTS, ETHE1, PLCH2, KLF15, RYBP
Column: 12864_2022_8451_MOESM7_ESM.xlsx-gestational_age_meta-Gene

Paper: PMC8933946
